Gene lists read by software from the paper's tables and supplementary files (Rummagene). Names were converted to human gene symbols, whatever the organism studied; row order is not kept.

Genes (38): CABP2, CABP7, CALN1, CAPSL, CRNN, EFCAB3, FLG, FLG2, GUCA1A, HRNR, KCNIP4, MICU3, MYL5, OCM, PVALB, RPTN, S100A1, S100A10, S100A11, S100A12, S100A13, S100A14, S100A16, S100A2, S100A3, S100A4, S100A5, S100A6, S100A7, S100A8, S100A9, S100B, S100G, S100P, S100Z, SNTN, TCHH, TCHHL1
Column: medi-99-e23135-s003.xlsx-GeneMANIA-Organism_H_sapiens
Caption: Supplemental Digital Content

Genes (38): CABP2, CABP7, CALN1, CAPSL, CRNN, EFCAB3, FLG, FLG2, HRNR, KCNIP4, MICU3, MYL5, OCM, PVALB, RPTN, S100A1, S100A10, S100A11, S100A12, S100A13, S100A14, S100A16, S100A2, S100A3, S100A4, S100A5, S100A6, S100A7, S100A7A, S100A8, S100A9, S100B, S100G, S100P, S100Z, SNTN, TCHH, TCHHL1
Column: medi-99-e23135-s003.xlsx-GeneMANIA-Unnamed_1
Caption: Supplemental Digital Content

Paper: PMC7676546
